Gene lists read by software from the paper's tables and supplementary files (Rummagene). Names were converted to human gene symbols, whatever the organism studied; row order is not kept.

Genes (161): PDE10A, SERPINE1, HILPDA, TNC, OR8A1, GJD4, AK4, TRPA1, MYOCD, CELA3A, PDE4D, ANKRD60, CXCL1, WDR55, REG1A, PRDM1, C16orf82, LRRC4, C5orf46, RELN, CSF2, HSFY2, SERPINA9, SPINK4, PLOD2, AMIGO2, DBF4, TMEM158, SPAG4, IRAK3, FAM163B, TNF, IL4I1, SAA2, DHRS9, DIRAS3, HAS2, ATP2A1, ACTG2, PF4, MPP2, CXCR4, OR13H1, KRTAP4-9, PRL, ECSCR, LYZL2, CXCL3, GALNT15, KRT34, PRKCH, CA9, MS4A14, SCG2, FOS, CDCP1, KCTD4, COXFA4L3, BCL2A1, KRTAP2-3, NPPB, BEX1, MMP12, PF4V1, BICDL2, TGFB2, IL11, CCDC81, KIR2DS4, ODAPH, HLA-DQB1, CXCL8, SHROOM3, ITGB1BP2, CXCL2, C1QTNF1, LTF, ANGPTL4, FXYD7, ENO2, SLC17A2, CLDN1, KRT79, HSD17B6, OR6Y1, AADAC, MMP10, LRRC15, TNFSF18, TMEM150B, HNF1A, CLDN14, KYNU, PPP1R27, MMP1, SMOC1, CCL20, DUSP1, STMN2, IL1B, TCAF2, RSPO3, RAB20, INHBA, SDIM1, EFCAB3, STC1, RUNX1, C2CD3, HAS1, IL6, TMEM132A, DEFB4A, CSF3, ELF3, EGR1, ESM1, DNER, CTSS, NEDD9, INSL4, KANK4, C3, THBS3, PDZK1IP1, CCL13, RGS18, RFLNA, PLN, TREM1, CXCL5, DHRS13, WDR86, PFKFB4, HAS3, ZSWIM5, ZP1, MC3R, INHBB, ALOX5AP, PROX2, SAA1, CSN1S1, ITGB3, HBG1, MMP3, IL7R, ASB2, CFAP96, CABP1, MT1H, DIO2, ZPLD1, HSD11B1, CXCL6, GLP2R, MNMIP1, PPFIA4, PTGS2, OR2L2, EHF
Column: 41388_2019_832_MOESM15_ESM.xlsx-Sheet1-Unnamed_2
Caption: expression was significantly increased in fibroblasts co-cultured with 44As3 (Fig. 2d and Supplementary Table **S1**)  Supplementary Table 1

Genes (16): CXCL6, MMP10, CXCL1, CXCL3, ACTB, CXCL5, MMP12, CXCR4, CXCL2, MMP3, ACTA2, CCL13, COL4A1, CCL20, MMP1, CXCL8
Column: 41388_2019_832_MOESM20_ESM.xlsx-Sheet1-Unnamed_2
Caption: Supplementary Table 6

Genes (39): EGFR, ANXA3, CD81, PDCD6IP, BROX, CPNE1, TUBB, IST1, CAV1, IQGAP1, CTNNA1, ITGA2, IGSF8, CPNE3, ANXA2, MITD1, VPS4A, TOP1, ANTXR2, HSPA8, ARRDC1, ATP1B3, MSN, ITGB5, MYO1C, ANXA7, ENO1, FLOT1, ANXA11, TFG, PDCD6, MUC4, ATP1A1, CTNND1, GNA11, ST14, ANXA4, CD44, GLI3
Column: 41388_2019_832_MOESM18_ESM.xlsx-Sheet1-Unnamed_3
Caption: proteins was changed in 44As3 EVs, compared to HSC-44PE EVs (Supplementary Table S3 and **S4**)  Supplementary Table 4

Genes (44): FOXRED2, KIF16B, SIK3, PROX2, DNAH12, MUC16, MRPL19, GRIN2B, VPS13B, SPTB, RAPGEF3, DNAH11, POC1A, ARMCX4, KIF5A, LRRC75A, VASH1, ATP8A2, TBC1D10B, RGS3, HUWE1, HPS3, DNMT3A, PWP2, COL27A1, STOX2, BCAN, SLC22A31, FRY, TMPRSS11B, DDX46, ZSWIM9, TMEM175, DNAI1, DGAT2, DOCK6, EXOC4, ZNF622, UCKL1, MFGE8, LACTB, AK3, TOP3A, DOCK7
Column: 41388_2019_832_MOESM17_ESM.xlsx-Sheet2-Unnamed_4
Caption: of some proteins was changed in 44As3 EVs, compared to HSC-44PE EVs (Supplementary Table **S3**)  Supplementary Table 3

Paper: PMC6755971
